Gene lists read by software from the paper's tables and supplementary files (Rummagene). Names were converted to human gene symbols, whatever the organism studied; row order is not kept.

Genes (400): ACADVL, ACO2, ACTB, ACTG1, AGAP2, AGT, AHCYL1, ALDH2, ALDOA, ALDOC, AP2M1, APBB1, APLP1, APLP2, APOD, APOE, APP, ARF1, ARF3, ARF5, ARHGDIG, ARL2, ARL6IP1, ARL6IP4, ATF4, ATN1, ATP1A1, ATP1A2, ATP1A3, ATP1B1, ATP1B2, ATP6V0C, ATP6V0E2, ATP6V1B2, ATP6V1E1, ATP6V1F, ATP6V1G2, BAALC, BASP1, BEX1, BEX2, BEX4, BRK1, BRSK1, BSCL2, BSG, BTBD2, BTF3, CA11, CABP1, CADM3, CALM1, CALM2, CALM3, CALY, CAMK2A, CAMK2N1, CAMKV, CAPNS1, CCDC85B, CCK, CCNI, CD81, CEND1, CFL1, CHCHD2, CHGA, CHMP4B, CHN1, CKB, CLIP3, CLSTN1, CLU, CNBP, COX4I1, COX5B, COX6A1, COX6B1, COX7C, COX8A, COXFA4, CPE, CPLX1, CPLX2, CRYAB, CSRP1, CST3, CTSD, CTXN1, DCTN1, DDN, DGKZ, DKK3, DLG4, DMTN, DNM1, DPYSL2, DYNLL1, EDF1, EEF1A1, EEF1A2, EEF1B2, EEF1G, EEF2, EID1, EIF1, EIF4A2, EIF4G2, EIF4H, ENC1, ENHO, ENO1, ENO2, FAIM2, FAM107A, FAU, FBXL16, FBXO2, FEZ1, FKBP8, FLOT1, FTH1, FTL, FXYD7, GABARAP, GABARAPL1, GABBR1, GAP43, GAPDH, GDI1, GFAP, GHITM, GJA1, GLUD1, GLUL, GNAS, GNB1, GNG3, GOT1, GPI, GPM6A, GPM6B, GPX4, GRIN1, GRINA, GSTP1, H2AZ1, HCFC1R1, HIGD1A, HINT1, HLA-B, HNRNPA2B1, HPCA, HSP90AA1, HSP90AB1, HSPA8, HTRA1, IDS, IFITM3, IGSF8, ITM2B, ITM2C, JPH4, JUND, KIF1A, KIF5A, KIF5C, KIFC2, KLC1, KLHDC3, LDHB, LGALS1, LY6H, MAP1A, MAPK8IP1, MAPK8IP3, MAPRE3, MARCKSL1, MBP, MDH1, MLC1, MLF2, MRFAP1, MRPL41, MT2A, MT3, MTCH1, MZT2B, NAPA, NCDN, NCS1, NDRG2, NDRG4, NDUFA1, NDUFA13, NDUFB7, NDUFB8, NDUFS5, NDUFV1, NEFL, NEFM, NGEF, NGRN, NPDC1, NPTXR, NRGN, NRN1, NSMF, OAZ1, OLFM1, PACSIN1, PALM, PAQR6, PARK7, PCSK1N, PDZD4, PEA15, PEBP1, PFDN5, PFN2, PHYHIP, PKM, PLD3, PLEKHB1, PLEKHM2, PLP1, PPDPF, PPIA, PPP1R1B, PPP2R1A, PRDX1, PRDX2, PRDX5, PRKAR1B, PRNP, PRRT2, PSAP, PSD, PSMB4, PSMC5, PTGDS, PTMA, PTMS, PTN, RAB11B, RAB3A, RAB6B, RAB7A, RABAC1, RAC1, RAPGEF4, REEP2, RHBDD2, RHOA, RHOB, RIMS3, RNF187, RNF208, RPL10, RPL10A, RPL11, RPL13, RPL13A, RPL14, RPL15, RPL17, RPL18, RPL19, RPL21, RPL24, RPL26, RPL27, RPL29, RPL3, RPL32, RPL34, RPL35, RPL36, RPL36AL, RPL37A, RPL38, RPL4, RPL41, RPL5, RPL6, RPL7, RPL7A, RPL8, RPL9, RPLP0, RPLP1, RPLP2, RPS10, RPS11, RPS12, RPS13, RPS14, RPS15, RPS16, RPS18, RPS2, RPS21, RPS25, RPS26, RPS27, RPS27A, RPS28, RPS3A, RPS4X, RPS6, RPS7, RPS8, RPSA, RTN1, RTN3, RTN4, RUNDC3A, S100B, SCAMP5, SCD, SCG5, SCN1B, SEPTIN3, SEPTIN4, SEPTIN5, SERINC1, SH3GLB2, SIRPA, SLC17A7, SLC1A2, SLC1A3, SLC22A17, SLC25A23, SLC25A3, SLC25A5, SLC25A6, SNAP25, SNCB, SNCG, SNN, SNRNP70, SNX3, SOD1, SPARCL1, SPRYD3, SPTAN1, SRP14, ST6GALNAC6, STMN1, STMN2, STMN3, STX1A, STX1B, STXBP1, SULT4A1, SYN1, SYNGR1, SYP, SYT1, SYT11, TAGLN3, TCEAL2, THY1, TLE5, TMA7, TMBIM6, TMEM59L, TMSB10, TMSB4X, TOMM7, TPI1, TPPP, TPT1, TSC22D1, TSPAN7, TSPYL2, TUBA1A, TUBA1B, TUBB, TUBB2A, TUBB2B, TUBB4A, TUBB4B, TUBG2, UBB, UBC, UBE2M, UBL5, UBXN6, UCHL1, UQCRH, USP11, VAMP2, VSNL1, WBP2, WSB2, YWHAB, YWHAE, YWHAG, YWHAH
Column: 41467_2019_12582_MOESM2_ESM.xlsx-SuppData1_Genelists-Unnamed_9
Caption: Supplementary Dataset 1

Genes (400): A1BG, A2M, ACAA1, ACAA2, ACADS, ACADVL, ACSL1, ACSM2A, ACSM2B, ACTB, ACTG1, ADH1A, ADH1B, ADH1C, ADH4, AFM, AGPAT2, AGT, AGXT, AHSG, AKR1C4, ALB, ALDH1A1, ALDH2, ALDH4A1, ALDOB, AMBP, ANG, ANPEP, AOX1, APCS, APMAP, APOA1, APOA2, APOA5, APOB, APOC1, APOC3, APOC4, APOE, APOF, APOH, ARG1, ARL6IP4, ASGR1, ASGR2, ASL, ASS1, ATF4, ATF5, AUP1, AZGP1, B2M, BAAT, BGN, BHMT, BHMT2, BST2, BTF3, C1R, C1S, C2, C3, C4BPA, C4BPB, C6, C8A, C8B, C8G, C9, CALM2, CALR, CAT, CD14, CD81, CEBPB, CES1, CFB, CFH, CFHR1, CFHR2, CFI, CHCHD2, CLU, CNBP, COL18A1, COX5B, COX6A1, COX8A, CP, CPB2, CPS1, CREB3L3, CRP, CST3, CTSB, CTSD, CTSZ, CXCL2, CYB5A, CYP27A1, CYP2A6, CYP2C8, CYP2C9, CYP2D6, CYP2E1, CYP3A4, CYP3A5, CYP4A11, CYP4F3, CYP8B1, DBI, DCXR, DHCR24, DUSP1, ECH1, ECHDC2, ECHS1, EDF1, EEF1A1, EEF1B2, EEF1G, EEF2, EFNA1, EIF1, EIF5A, ENO1, EPHX1, ERRFI1, F12, F2, F9, FABP1, FAU, FBP1, FGA, FGB, FGG, FGL1, FMO3, FN1, FTCD, FTH1, FTL, FURIN, FXYD1, G0S2, G6PC1, GADD45B, GAMT, GAPDH, GATM, GC, GHITM, GJB1, GLUD1, GOT1, GOT2, GPX1, GPX2, GPX3, GPX4, GRINA, GSTA1, GSTO1, HAAO, HAMP, HAO1, HBB, HGD, HGFAC, HINT1, HLA-A, HLA-B, HLA-C, HLA-E, HMGCS2, HNRNPA2B1, HP, HPD, HPN, HPR, HPX, HRG, HSD11B1, HSD17B10, HSD17B6, HSP90AA1, HSP90AB1, HSP90B1, HSPA5, HSPA8, HSPB1, HSPD1, HSPE1, ID2, IDH2, IFITM2, IFITM3, IGFBP1, IGFBP2, IGFBP3, IGFBP4, INSIG1, ITIH1, ITIH2, ITIH3, ITIH4, ITM2B, JUNB, KDELR2, KNG1, KRT18, KRT8, LAPTM4A, LBP, LDHA, LRG1, LY6E, MAT1A, MGST1, MLXIPL, MPC1, MPST, MST1, MT1E, MT1G, MT1H, MT1X, MT2A, NDUFA1, NDUFB7, NDUFS5, NHERF1, NNMT, NUCB1, NUPR1, OAF, OAZ1, ORM1, ORM2, P4HB, PAH, PCBD1, PCBP1, PCK1, PDIA3, PDIA4, PEBP1, PFDN5, PFN1, PGRMC1, PHB2, PLA2G2A, PLG, PON1, POR, PPIB, PRDX1, PRDX2, PRDX5, PRDX6, PROC, PSAP, PSMB4, PTMA, PTMS, PTP4A1, PXDC1, PXMP2, RARRES2, RBP4, RBP5, RDH16, REEP6, RHOB, RNASE4, RPL10, RPL10A, RPL11, RPL12, RPL13, RPL13A, RPL14, RPL17, RPL18, RPL19, RPL21, RPL24, RPL26, RPL27, RPL29, RPL3, RPL34, RPL35, RPL36, RPL36AL, RPL38, RPL4, RPL41, RPL5, RPL6, RPL7, RPL7A, RPL8, RPL9, RPLP0, RPLP1, RPLP2, RPS10, RPS11, RPS12, RPS13, RPS14, RPS15, RPS16, RPS18, RPS19, RPS2, RPS20, RPS25, RPS26, RPS27, RPS27A, RPS28, RPS29, RPS3A, RPS4X, RPS5, RPS6, RPS7, RPS8, RPS9, RPSA, SAA1, SAA2, SAA4, SAT1, SAT2, SCD, SDC1, SDC4, SDS, SELENBP1, SEPHS2, SERPINA1, SERPINA10, SERPINA11, SERPINA3, SERPINA6, SERPINC1, SERPIND1, SERPINF1, SERPINF2, SERPING1, SHMT1, SLC13A5, SLC22A1, SLC22A7, SLC25A3, SLC25A47, SLC25A5, SLC27A5, SLC38A3, SLC38A4, SLC39A14, SNRNP70, SOD1, SRRM2, ST6GAL1, STARD10, STOM, SULT2A1, SURF4, TAT, TDO2, TF, TFR2, TGM2, TMBIM6, TMED9, TMEM176A, TMEM176B, TMSB10, TMSB4X, TMT1A, TPI1, TPT1, TST, TTC38, TTR, UBB, UBL5, UGP2, UGT2B4, UQCRQ, VEGFA, VTN, XBP1, ZFP36
Column: 41467_2019_12582_MOESM2_ESM.xlsx-SuppData1_Genelists-Unnamed_10
Caption: Supplementary Dataset 1

Genes (400): A2M, ABLIM1, ACAA2, ACADVL, ACO2, ACTA1, ACTB, ACTC1, ACTG1, ACTN2, ADPRHL1, AK1, ALDH2, ALDOA, ANKRD1, ANKRD2, AP2M1, APOBEC2, APOD, AQP1, ARF1, ARL6IP4, ASAH1, ATF4, ATP2A2, ATP6V1E1, B2M, BGN, BSG, BTF3, BZW2, CALM1, CALM2, CALM3, CALR, CAPNS1, CASQ2, CD151, CD36, CD59, CD63, CD74, CD81, CFD, CHCHD10, CHCHD2, CKB, CKM, CKMT2, CLTB, CMYA5, CNBP, COL6A1, COL6A2, COQ9, COX4I1, COX5A, COX5B, COX6A2, COX6B1, COX6C, COX7A1, COX7A2, COX7B, COX7C, COX8A, COXFA4, CPT1B, CRIP2, CRYAB, CS, CSDC2, CSDE1, CSRP3, CST3, CTSB, CTSD, CYB5R3, CYC1, CYCS, DBI, DBNDD2, DCN, DDX17, DDX5, DECR1, DES, DKK3, DMPK, DSTN, DUSP1, ECH1, ECHS1, EDF1, EEF1A1, EEF1A2, EEF1B2, EEF1G, EEF2, EID1, EIF1, EIF1B, EIF3K, EIF4A2, EIF4G2, EIF5A, ENG, ENO3, FABP3, FABP4, FAU, FH, FHL1, FHL2, FLNC, FLOT1, FTH1, FTL, FXYD1, GABARAP, GABARAPL1, GAPDH, GHITM, GNAS, GNG5, GOT1, GOT2, GPI, GPX3, GPX4, GSN, GSTP1, HADHA, HADHB, HAX1, HBB, HHATL, HIGD1A, HIGD2A, HLA-A, HLA-B, HLA-C, HLA-E, HMGN3, HNRNPA2B1, HNRNPK, HRC, HSP90AA1, HSP90AB1, HSP90B1, HSPA5, HSPA8, HSPA9, HSPB1, HSPB3, HSPB6, HSPB7, HSPB8, IDH2, IFITM2, IFITM3, IGFBP4, IGFBP7, ISCU, ITGA7, ITM2B, KIF1C, LAMB2, LAPTM4A, LDB3, LDHB, LGALS1, LGALS3, LGALS3BP, LMOD2, LPL, MAP7D1, MAPKAPK3, MB, MDH1, MDH2, MFGE8, MFN2, MGP, MPC1, MRFAP1, MRPL12, MRPL33, MRPL41, MRPL51, MTCH1, MYBPC3, MYH6, MYH7, MYL12A, MYL12B, MYL2, MYL3, MYL6, MYL7, MYL9, MYOM1, MYOM2, MYOZ2, MZT2B, NDRG4, NDUFA1, NDUFA13, NDUFA6, NDUFA8, NDUFAB1, NDUFB1, NDUFB10, NDUFB11, NDUFB3, NDUFB4, NDUFB6, NDUFB7, NDUFB8, NDUFB9, NDUFS2, NDUFS5, NDUFS8, NDUFV1, NDUFV2, NEBL, NEXN, NFE2L1, NHERF2, NKX2-5, NMRK2, NRAP, NUCB1, OAZ1, OGDH, OST4, P4HB, PAM, PARK7, PCBP1, PDHA1, PDHB, PDK4, PDLIM1, PEA15, PEBP1, PFDN5, PFKM, PHB1, PKM, PLN, PNPLA2, POLR2L, POPDC2, PPDPF, PPP1R12C, PPP2R1A, PRDX1, PRDX2, PRDX5, PRDX6, PRKACA, PSAP, PSMB4, PSMB6, PTGDS, PTP4A3, RAB7A, RAD23A, RBPMS2, RCAN2, RHOA, RHOB, RHOQ, RPL10, RPL10A, RPL11, RPL12, RPL13, RPL13A, RPL14, RPL17, RPL18, RPL19, RPL21, RPL23, RPL24, RPL26, RPL27, RPL29, RPL3, RPL32, RPL34, RPL35, RPL35A, RPL36, RPL36AL, RPL37A, RPL38, RPL3L, RPL4, RPL41, RPL5, RPL6, RPL7, RPL7A, RPL8, RPL9, RPLP0, RPLP1, RPLP2, RPS10, RPS11, RPS12, RPS13, RPS14, RPS15, RPS16, RPS18, RPS2, RPS20, RPS21, RPS24, RPS25, RPS26, RPS27, RPS27A, RPS28, RPS29, RPS3A, RPS4X, RPS5, RPS6, RPS7, RPS8, RPSA, S100A6, SBDS, SDHA, SDHB, SLC25A11, SLC25A3, SLC25A4, SLC25A6, SLC4A3, SMPX, SMYD1, SNTA1, SNX3, SOD1, SPARC, SPARCL1, SRL, SRP14, SUCLG1, SYNPO, TAX1BP3, TCAP, TECRL, TGM2, TIMM8B, TIMP3, TLE5, TMA7, TMOD1, TMSB10, TMSB4X, TNNC1, TNNI3, TNNT2, TOMM7, TPI1, TPM1, TPM2, TPT1, TRIM54, TRIM63, TUBB4B, TUFM, TXNIP, UBB, UBC, UBL5, UQCR10, UQCR11, UQCRB, UQCRC1, UQCRC2, UQCRFS1, UQCRH, UQCRQ, VCP, VDAC1, VDAC2, VDAC3, VEGFB, XIRP1, YBX1, YBX3, YWHAE
Column: 41467_2019_12582_MOESM2_ESM.xlsx-SuppData1_Genelists-Unnamed_11
Caption: Supplementary Dataset 1

Genes (143): ACO2, ACTN1, AHNAK, AKAP8, ANLN, AP3B1, ARHGDIA, ASNSD1, BAHCC1, BCL2L11, BCL9, BECN1, CAND1, CCNG1, CCNL1, CDH3, CHD7, CNBD2, COLGALT1, COPG2, CPD, CPSF1, CUL3, DAPK3, DDR1, DGCR2, DHX30, DHX38, DSG2, DST, EFHD2, EIF3H, ELMO2, FADS3, FAM111A, FBLN2, FBN2, FOXM1, FREM2, FTSJ3, FYCO1, GANAB, GART, GLRX3, GRIP2, GSPT1, GTPBP1, GTPBP4, HEATR5B, HUWE1, IPO4, ITM2C, KANK1, KDM5A, KDM5B, KIAA0232, KLHL21, KMT2E, KMT5B, KPNA1, LAMA4, LAMA5, LAMB2, LAMC1, LIFR, LIG1, LOXL2, LRP1, LRPPRC, LZTR1, MAP2K7, MAPK8IP3, MINK1, MMP15, MYEF2, MYRF, N4BP1, NAA15, NAA38, NCKAP1, NDUFA13, NF1, NFE2L1, NISCH, NOP2, NUB1, NUCB1, NUP62, OBSCN, OS9, PAPOLA, PCDHGA2, PFKM, PHIP, PKP4, PLXNA1, POGK, POGZ, PPP1R12B, PRCP, PRP4K, PSMB1, QKI, RAB10, RAVER1, RNF20, RNF44, RRBP1, RUFY2, RYR2, SBNO1, SERINC4, SERPINH1, SETD5, SHANK3, SLC8A1, SMAD4, SNRNP200, SPARCL1, STAB1, SUPT16H, SUPT5H, TAX1BP1, TBC1D1, THOC2, TLN1, TOMM40L, TRIM41, TSC22D3, TSHZ1, TTN, TXNL1, UBE2B, UBR5, USP34, UTRN, WASHC5, WDR6, WWC2, YLPM1, ZC3H7B, ZCCHC24, ZNF326
Column: 41467_2019_12582_MOESM2_ESM.xlsx-SuppData1_Genelists-Unnamed_12
Caption: Supplementary Dataset 1

Genes (85): ADNP, ANK2, ANKRD11, ARID1B, ASH1L, ASXL3, BAZ2B, BCKDK, BCL11A, CACNA1D, CACNA1H, CACNA2D3, CHD2, CHD8, CIC, CNTN4, CNTNAP2, CTNND2, CUL3, CUX1, DDX3X, DEAF1, DIP2C, DSCAM, DYRK1A, ERBIN, FOXP1, GABRB3, GIGYF2, GRIA1, GRIN2B, GRIP1, ILF2, INTS6, IRF2BPL, KAT2B, KATNAL2, KDM5B, KDM6A, KMT2A, KMT2C, KMT5B, LEO1, MAGEL2, MBOAT7, MECP2, MED13, MED13L, MET, MYT1L, NAA15, NCKAP1, NLGN3, NRXN1, PHF3, POGZ, PTCHD1, PTEN, RANBP17, RELN, RIMS1, SCN2A, SCN9A, SETD5, SHANK2, SHANK3, SLC6A1, SMARCC2, SPAST, SRCAP, SRSF11, SYNGAP1, TAOK2, TBL1XR1, TBR1, TCF20, TNRC6B, TRIO, TRIP12, UBN2, UPF3B, USP15, USP7, WAC, WDFY3
Column: 41467_2019_12582_MOESM2_ESM.xlsx-SuppData1_Genelists-Unnamed_13
Caption: Supplementary Dataset 1

Genes (87): ANOS1, BRAF, CBL, ESRP1, ESRP2, FGF1, FGF10, FGF16, FGF17, FGF18, FGF19, FGF2, FGF20, FGF22, FGF23, FGF3, FGF4, FGF5, FGF6, FGF7, FGF8, FGF9, FGFBP1, FGFBP2, FGFBP3, FGFR1, FGFR2, FGFR3, FGFR4, FGFRL1, FLRT1, FLRT2, FLRT3, FRS2, FRS3, GAB1, GALNT3, GRB2, GTF2F1, GTF2F2, HNRNPA1, HNRNPF, HNRNPH1, HNRNPM, HRAS, KL, KLB, KRAS, MAPK1, MAPK3, MKNK1, NCBP1, NCBP2, NRAS, PIK3CA, PIK3R1, PLCG1, POLR2A, POLR2B, POLR2C, POLR2D, POLR2E, POLR2F, POLR2G, POLR2H, POLR2I, POLR2J, POLR2K, POLR2L, PPP2CA, PPP2CB, PPP2R1A, PTBP1, PTPN11, RBFOX2, RPS27A, SHC1, SOS1, SPRED1, SPRED2, SPRY2, SRC, TIA1, TIAL1, UBA52, UBB, UBC
Column: 41467_2019_12582_MOESM2_ESM.xlsx-SuppData1_Genelists-Unnamed_14
Caption: Supplementary Dataset 1

Genes (149): ADAM17, ADCY1, ADCY10, ADCY2, ADCY3, ADCY4, ADCY5, ADCY6, ADCY7, ADCY8, ADCY9, ARRB1, ARRB2, BOC, BTRC, CDC73, CDON, CSNK1A1, CUL1, CUL3, DERL2, DHH, DISP2, DRC4, DYNC2H1, DZIP1, EFCAB7, ERLEC1, EVC, EVC2, FUZ, GAS1, GLI1, GLI2, GLI3, GNAS, GPC5, GPR161, GRK2, GSK3B, HHAT, HHIP, IFT122, IFT140, IFT172, IFT52, IFT57, IFT88, IHH, INTU, IQCE, ITCH, KIF3A, KIF7, MKS1, NOTUM, NUMB, OFD1, OS9, P4HB, PRKACA, PRKACB, PRKACG, PRKAR1A, PRKAR1B, PRKAR2A, PRKAR2B, PSMA1, PSMA2, PSMA3, PSMA4, PSMA5, PSMA6, PSMA7, PSMA8, PSMB1, PSMB10, PSMB11, PSMB2, PSMB3, PSMB4, PSMB5, PSMB6, PSMB7, PSMB8, PSMB9, PSMC1, PSMC2, PSMC3, PSMC4, PSMC5, PSMC6, PSMD1, PSMD10, PSMD11, PSMD12, PSMD13, PSMD14, PSMD2, PSMD3, PSMD4, PSMD5, PSMD6, PSMD7, PSMD8, PSMD9, PSME1, PSME2, PSME3, PSME4, PSMF1, PTCH1, RBX1, RPGRIP1L, RPS27A, SCUBE2, SEL1L, SEM1, SHH, SKP1, SMO, SMURF1, SMURF2, SPOP, SPOPL, SUFU, SYVN1, TTC21B, TUBA1A, TUBA1B, TUBA1C, TUBA3C, TUBA3D, TUBA4A, TUBB1, TUBB2A, TUBB2B, TUBB3, TUBB4A, TUBB4B, TUBB6, TULP3, UBA52, UBB, UBC, ULK3, VCP, WDR19, WDR35
Column: 41467_2019_12582_MOESM2_ESM.xlsx-SuppData1_Genelists-Unnamed_15
Caption: Supplementary Dataset 1

Genes (116): AKT2, ARAF, ARHGAP1, ARHGAP10, ARHGAP12, ARHGAP15, ARHGAP26, ARHGAP4, ARHGAP42, ARHGAP5, ARHGAP6, ARHGAP8, ARHGAP9, BAD, BRAF, CHUK, EHF, ELF1, ELF2, ELF3, ELF4, ELF5, ELK1, ELK4, ERF, ERG, ETS1, ETV3, FEV, FLI1, FOS, GABPA, GRAP, GRAP2, GRB2, GSK3A, GSK3B, HRAS, IKBKB, ITPR1, ITPR2, ITPR3, JAK1, JAK2, JAK3, JUN, MAP2K1, MAP2K2, MAPK1, MAPK15, MAPK3, MAPK6, MAPK7, MAPK8, MAPKAPK2, MKNK1, MKNK2, MYC, MYCBP, NCK1, NCK2, NRAS, OPHN1, PDGFA, PDGFB, PDGFRA, PDGFRB, PDPK1, PIK3C3, PIK3CA, PIK3CB, PIK3CD, PIK3CG, PIK3R1, PIK3R2, PIK3R3, PIK3R5, PKN2, PLCG1, PLCG2, PRKCA, RAB11B, RAF1, RASA1, RASA2, RASA4, RASA4B, RERG, RPS6KA1, RPS6KA2, RPS6KA3, RPS6KA4, RPS6KA5, RPS6KA6, RPS6KB1, RPS6KB2, RPS6KC1, SHC1, SHC2, SHC3, SOS1, SOS2, SPDEF, SRF, SRGAP1, SRGAP3, STAT1, STAT2, STAT3, STAT4, STAT5A, STAT5B, STAT6, VAV1, VAV2, VAV3
Column: 41467_2019_12582_MOESM2_ESM.xlsx-SuppData1_Genelists-Unnamed_16
Caption: Supplementary Dataset 1

Genes (296): AGO1, AGO2, AGO3, AGO4, AKT1, AKT2, AMER1, AP2A1, AP2A2, AP2B1, AP2M1, AP2S1, APC, ARRB2, ASH2L, AXIN1, AXIN2, BCL9, BCL9L, BTRC, CALM1, CAMK2A, CAV1, CBY1, CCDC88C, CDC73, CHD8, CLTA, CLTB, CLTC, CREBBP, CSNK1A1, CSNK1E, CSNK1G2, CSNK2A1, CSNK2A2, CSNK2B, CTBP1, CTBP2, CTNNB1, CTNNBIP1, CUL1, CUL3, CXXC4, DAAM1, DACT1, DKK1, DKK2, DKK4, DVL1, DVL2, DVL3, EP300, FRAT1, FRAT2, FZD1, FZD2, FZD3, FZD4, FZD5, FZD6, FZD7, FZD8, GNAO1, GNAT2, GNB1, GNB2, GNB3, GNB4, GNB5, GNG10, GNG11, GNG12, GNG13, GNG2, GNG3, GNG4, GNG5, GNG7, GNG8, GNGT1, GNGT2, GSK3B, H2AB1, H2AC14, H2AC18, H2AC20, H2AC4, H2AC6, H2AC7, H2AJ, H2AX, H2AZ1, H2AZ2, H2BC1, H2BC11, H2BC12, H2BC12L, H2BC13, H2BC14, H2BC15, H2BC17, H2BC21, H2BC26, H2BC3, H2BC5, H2BC9, H3-3A, H3-4, H3C1, H3C15, H4C1, HDAC1, HECW1, ITPR1, ITPR2, ITPR3, KAT5, KLHL12, KMT2D, KREMEN1, KREMEN2, LEF1, LEO1, LGR4, LGR5, LGR6, LRP5, LRP6, MAP3K7, MEN1, MOV10, MYC, NFATC1, NLK, PARD6A, PDE6A, PDE6B, PDE6G, PFN1, PIP5K1B, PLCB1, PLCB2, PLCB3, PORCN, PPP2CA, PPP2CB, PPP2R1A, PPP2R1B, PPP2R5A, PPP2R5B, PPP2R5C, PPP2R5D, PPP2R5E, PPP3CA, PPP3CB, PPP3R1, PRICKLE1, PRKCA, PRKCB, PRKCG, PRKG1, PRKG2, PSMA1, PSMA2, PSMA3, PSMA4, PSMA5, PSMA6, PSMA7, PSMA8, PSMB1, PSMB10, PSMB11, PSMB2, PSMB3, PSMB4, PSMB5, PSMB6, PSMB7, PSMB8, PSMB9, PSMC1, PSMC2, PSMC3, PSMC4, PSMC5, PSMC6, PSMD1, PSMD10, PSMD11, PSMD12, PSMD13, PSMD14, PSMD2, PSMD3, PSMD4, PSMD5, PSMD6, PSMD7, PSMD8, PSMD9, PSME1, PSME2, PSME3, PSME4, PSMF1, PYGO1, PYGO2, RAC1, RAC2, RAC3, RBBP5, RBX1, RHOA, RNF146, RNF43, ROR1, ROR2, RPS27A, RSPO1, RSPO2, RSPO3, RSPO4, RUNX3, RUVBL1, RYK, SCRIB, SEM1, SFRP1, SFRP2, SKP1, SMARCA4, SMURF1, SMURF2, SNX3, SOST, SOX13, SOX17, SOX2, SOX3, SOX4, SOX6, SOX7, SOX9, SRY, TCF7, TCF7L1, TCF7L2, TERT, TLE1, TLE2, TLE3, TLE4, TLE5, TMED5, TNKS, TNKS2, TNRC6A, TNRC6B, TNRC6C, TRRAP, UBA52, UBB, UBC, USP34, USP8, VANGL2, VPS26A, VPS29, VPS35, WIF1, WLS, WNT1, WNT10A, WNT10B, WNT11, WNT16, WNT2, WNT2B, WNT3, WNT3A, WNT4, WNT5A, WNT5B, WNT6, WNT7A, WNT7B, WNT8A, WNT8B, WNT9A, WNT9B, XIAP, XPO1, YWHAZ, ZNRF3
Column: 41467_2019_12582_MOESM2_ESM.xlsx-SuppData1_Genelists-Unnamed_17
Caption: Supplementary Dataset 1

Genes (920): AAMP, AARS1, ABCB10, ABCF2, ABHD10, ABHD4, ABITRAM, ABRAXAS2, ACADVL, ACIN1, ACOT9, ACOX3, ACTR10, ACTR1B, ACTR5, ADPRM, ADSL, AFF4, AFG2B, AKIRIN1, AKR1A1, AKR7A2, AKT1S1, ALKBH3, ALKBH5, AMD1, ANAPC11, ANKHD1, ANKHD1-EIF4EBP3, ANKRD10, ANTKMT, AP1B1, AP1G1, AP2A1, AP2A2, AP3S1, AP3S2, AP4B1, APH1A, ARF1, ARFGAP2, ARFIP1, ARHGEF40, ARL1, ARMC7, ARNT, ASB6, ASB8, ASF1A, ASXL1, ATF1, ATF2, ATF7IP, ATG12, ATG3, ATG4B, ATOX1, ATP5F1C, ATP5MF, ATP5PB, ATP5PF, ATP6AP1, ATP6V0E1, ATP6V1C1, ATP6V1E1, ATPAF2, ATPSCKMT, ATRAID, ATXN2L, ATXN7L3, B4GALT3, BAHD1, BAP1, BAZ1B, BCCIP, BIRC2, BLOC1S4, BOLA3, BPTF, BRD9, BRPF3, BTBD2, BTF3, CAMTA1, CAMTA2, CAPN7, CASP3, CC2D1B, CCDC12, CCDC137, CCDC149, CCDC174, CCNB1IP1, CCNL1, CCT8, CD320, CD99L2, CDC23, CDC27, CDC37, CDC42, CDC5L, CDK12, CDK5RAP1, CDS2, CDV3, CENPT, CHCHD2, CHCHD4, CHMP4A, CHP1, CHPT1, CIAO1, CIAO2A, CIB1, CISD3, CLP1, CLTA, CLTB, CMC1, CMC2, CNBP, CNOT1, CNOT3, CNOT9, COA3, COA5, COG2, COG4, COG7, COG8, COMMD5, COMMD6, COP1, COPE, COPS4, COPS7A, COPS8, COQ2, COQ6, COX20, COX6B1, COX7A2L, CPNE1, CPNE2, CPOX, CRADD, CRK, CRNKL1, CSGALNACT2, CSNK1A1L, CSNK1G3, CSNK2A3, CSTB, CSTF1, CTBP1, CTCF, CTDSP2, CTNNA1, CTSA, CTTN, CUL1, CUTA, CUX1, CYB5D2, CYB5R3, CYC1, CYFIP1, CYP2U1, DAP3, DCAF5, DCTD, DCTN3, DCUN1D5, DDI2, DDX17, DDX19B, DDX41, DDX42, DEK, DENND1A, DENND4A, DHX30, DHX32, DHX36, DHX38, DIS3L2, DLD, DNAJB11, DNAJC10, DNAJC21, DNAJC9, DNTTIP1, DPAGT1, DPH5, DRAM2, DRG2, DROSHA, DUSP11, DUSP22, DUT, EAPP, EBAG9, ECH1, ECI1, EFTUD2, EIF1B, EIF2A, EIF2B3, EIF2B5, EIF3I, EIF3J, EIF3M, EIF4G1, EIF5, ELOB, ELP2, ELP3, ELP4, EMC6, ENDOG, ENTPD4, EPN1, ERAP1, ERGIC3, ERICH1, ESS2, ETFA, ETFB, ETFBKMT, ETFRF1, EWSR1, EXOSC1, EXOSC10, EXT2, FAM120AOS, FAM168B, FAM199X, FAM204A, FAM8A1, FASTKD5, FBH1, FBRSL1, FBXL3, FBXL4, FBXL5, FBXO11, FBXO3, FBXO38, FBXW11, FBXW4, FCF1, FDX1, FEZ2, FGFR1OP2, FH, FHIP2A, FLOT1, FNDC3A, FOXK2, FRA10AC1, FXN, GABARAPL2, GABPB1, GADD45GIP1, GALK2, GALNS, GAPVD1, GATC, GBA1, GBF1, GFOD2, GGCT, GHITM, GNPDA1, GNPTG, GNS, GOLGB1, GORASP2, GOSR1, GPATCH4, GPBP1L1, GPN3, GRHPR, GRSF1, GSPT2, GSR, GSS, GTF2F1, GTF2H5, GTF3C1, GTF3C2, H1-10, H2AZ2, HADH, HARS1, HAX1, HDDC3, HELZ, HIGD2A, HMGXB3, HMOX2, HNRNPD, HNRNPK, HNRNPL, HNRNPM, HP1BP3, HS1BP3, HSD17B12, HSPA14, HSPA4, HTATIP2, HTRA2, ICE1, IER3IP1, IFNAR1, IMP3, IMP4, INF2, INTS10, INTS3, IP6K1, IPO9, IREB2, ISY1, IWS1, JKAMP, KCTD20, KHDRBS1, KIAA2013, KLF3, KLHDC3, KLHL8, KPNB1, LAMTOR4, LCOR, LENG1, LETMD1, LIN54, LMBRD1, LNX2, LRPAP1, LRRC14, LRSAM1, LSG1, LSM10, LSM14A, LSM3, LUC7L3, LYRM4, LYSMD4, MAD2L1BP, MAGEF1, MAGOH, MAN1B1, MAPRE2, MAVS, MAZ, MBTPS2, MCCC1, MCRS1, MCU, MED19, MED8, MEPCE, METAP1, METAP2, METTL17, METTL21A, METTL25B, MFAP3, MFSD11, MGST3, MIA3, MICALL1, MIF, MIF4GD, MIGA2, MIIP, MLLT10, MMAA, MPI, MRI1, MRM2, MRPL12, MRPL16, MRPL18, MRPL19, MRPL35, MRPL38, MRPL42, MRPL49, MRPL51, MRPL57, MRPS14, MRPS15, MRPS18A, MRPS18C, MRPS2, MRPS21, MRPS33, MRPS5, MRTO4, MSANTD3, MTCH1, MTDH, MTERF3, MTIF3, MTRR, MTX2, MVD, MYBBP1A, MZF1, MZT2A, NAA10, NAA15, NACC2, NANS, NARF, NAXD, NBN, NCKIPSD, NDEL1, NDST1, NDUFA11, NDUFA12, NDUFA9, NDUFB10, NDUFB3, NDUFC2-KCTD14, NDUFS5, NELFCD, NENF, NF2, NFE2L2, NFKBIB, NFX1, NGRN, NINJ1, NIPA2, NIT1, NOAZFP, NOL10, NOL8, NOP58, NPC1, NSFL1C, NSMCE1, NSMCE2, NSUN6, NTAN1, NUDCD1, NUDT3, NUP107, NUP133, NUP42, NUTF2, OCEL1, ODC1, OGFR, OGT, OPA1, OPA3, ORMDL1, ORMDL3, OSBP, OSBPL2, OSTM1, OTUB1, OXNAD1, PACSIN2, PAK1IP1, PAK2, PANK4, PARK7, PARL, PARP1, PBX2, PCID2, PDHB, PDP2, PEBP1, PEF1, PET117, PEX16, PFDN4, PGAM5, PHB2, PHC2, PHF5A, PHPT1, PI4K2A, PI4KB, PICALM, PICK1, PIGP, PIGT, PIGU, PIH1D1, PINK1, PIP4P1, PITHD1, PITRM1, PLEKHJ1, PMF1, PNKD, PNKP, PNPLA6, PNPT1, PNRC2, POFUT1, POLD2, POLH, POLM, POLR2A, POLR2D, POLR2H, POLR3E, POLR3GL, POM121C, POMP, POMT1, POP4, POP7, PPA2, PPAN, PPARA, PPIG, PPIH, PPIL4, PPM1A, PPP1CC, PPP1R7, PPP2R3C, PPP2R5C, PPP4C, PRCC, PRDX2, PRDX6, PREP, PRKRIP1, PRORP, PRPF3, PRPF8, PRR14, PRRC2B, PRUNE1, PSKH1, PSMA3, PSMA4, PSMB5, PSMD11, PSMD12, PSMD2, PSMD5, PSMD9, PSME3, PSPC1, PTDSS1, PTGR3, PTOV1, PTPMT1, PTRHD1, PUM1, PUS7, PWWP2A, QRSL1, R3HCC1, RAB21, RAB2B, RAB4A, RAB5A, RAB5B, RAB5C, RAB9A, RAD1, RAD17, RANGAP1, RAP1A, RARS1, RBBP7, RBM12, RBM12B, RBM14, RBM14-RBM4, RBM15B, RBM18, RBM23, RBM28, RBM8A, RETREG3, RFK, RFNG, RHBDD3, RHOT1, RIN2, RIOK1, RIOK2, RIOK3, RMDN1, RNASEH1, RNASEH2C, RNASEK, RNF11, RNF121, RNF126, RNF14, RNF181, RNF187, RNF25, RNF4, RNH1, RPA3, RPAIN, RPF1, RPL26L1, RPL31, RPN1, RPP30, RPP38, RPS5, RRN3, RRP36, RRS1, RSPRY1, RTF2, RTN4, RUFY1, RXRB, RXYLT1, SAMD1, SCAF11, SCAF4, SCAND1, SCOC, SCP2, SCRN3, SCYL1, SCYL2, SCYL3, SDAD1, SDHA, SEC11A, SEC22C, SEC31A, SENP6, SERBP1, SERINC3, SETD2, SETD3, SETD5, SETD6, SF3A1, SF3A3, SF3B2, SF3B5, SGMS1, SIGMAR1, SIKE1, SIRAL1, SIRT2, SIRT3, SIRT6, SKIC2, SKIL, SLC15A4, SLC20A1, SLC25A11, SLC25A28, SLC25A3, SLC25A38, SLC25A44, SLC25A46, SLC25A5, SLC30A5, SLC33A2, SLC35B1, SLC35E1, SLC35F5, SLC35H1, SLC60A2, SLC61A1, SLC71A2, SMARCA4, SMC1A, SMG5, SMIM11, SMIM12, SNAP23, SNRPC, SNW1, SNX12, SNX4, SNX9, SPAG7, SPG11, SPG21, SPRYD7, SPSB3, SPTSSA, SRPRB, SRSF10, SRSF3, SRSF4, SS18L2, ST7, STARD3, STARD7, STAU1, STAU2, STIM1, STN1, STOM, STRN3, STT3B, STXBP3, SUMO3, SUN2, SUPT7L, SURF6, SVBP, SYAP1, SYMPK, SYNJ2BP-COX16, SZRD1, TAF10, TAF13, TALDO1, TAOK2, TARDBP, TAX1BP1, TCEANC2, TCF20, TDRD3, TEFM, TELO2, TERF2, TFB1M, THRAP3, TIAL1, TICAM1, TIGD6, TIMM17A, TIMM21, TIMM50, TIMM9, TM2D1, TM9SF2, TMBIM6, TMCC1, TMED7, TMED9, TMEM106B, TMEM131, TMEM147, TMEM161A, TMEM168, TMEM177, TMEM18, TMEM186, TMEM214, TMEM223, TMEM230, TMEM242, TMEM256, TMEM39A, TMEM41A, TMEM41B, TMEM63B, TMEM69, TMEM9, TMPO, TMX1, TMX2, TOMM7, TPD52L2, TPI1, TPST2, TRAF7, TRAP1, TRAPPC1, TRAPPC11, TRAPPC4, TRIM26, TRIM39-RPP21, TRIM41, TRIM56, TRIP4, TRNT1, TSG101, TSLIG1, TSNAX, TSR3, TSSC4, TTC17, TTC33, TTI2, TUBD1, TUFM, TUSC2, TUT4, TXNDC17, TXNL1, TYW1, U2AF1, U2AF1L4, UBA52, UBAP2L, UBE2E3, UBE2G2, UBE2L3, UBQLN1, UBR2, UCHL3, UCK1, UEVLD, UFL1, UFSP2, UPF1, UPF3B, UPRT, UQCR10, URM1, UROS, USF2, USP10, USP27X, USP8, UTP14A, UTP25, UTP3, UTP4, VCP, VMA12, VMA21, VPS18, VPS25, VPS26A, VPS28, VPS33A, VPS36, VPS4A, VPS51, VRK2, WARS2, WASHC5, WBP2, WDR12, WDR13, WDR18, WDR26, WDR3, WDR44, WDR45, WDR45B, WDR81, WDR83OS, WRNIP1, WWP2, XPC, XPNPEP1, XRCC6, YIPF1, YIPF6, YJU2, YPEL2, YRDC, YTHDF1, YWHAB, YY1AP1, ZBED4, ZBTB14, ZBTB17, ZBTB35, ZBTB45, ZC3H11A, ZC3H7A, ZCCHC10, ZDHHC2, ZDHHC4, ZDHHC5, ZFR, ZFTRAF1, ZFYVE1, ZFYVE19, ZFYVE27, ZGPAT, ZHX1, ZHX2, ZHX3, ZKSCAN1, ZMAT3, ZMPSTE24, ZNF174, ZNF280D, ZNF322, ZNF33A, ZNF37A, ZNF398, ZNF41, ZNF419, ZNF438, ZNF446, ZNF506, ZNF513, ZNF574, ZNF620, ZNF622, ZNF623, ZNF639, ZNF691, ZNF7, ZNF76, ZNF787, ZNF805, ZNF814, ZNF865, ZPR1, ZSCAN21, ZSWIM7
Column: 41467_2019_12582_MOESM2_ESM.xlsx-SuppData1_Genelists-Unnamed_18
Caption: Supplementary Dataset 1

Genes (47): ADGRV1, AHI1, ANK3, APOB, ARHGEF11, CDH23, DNAH1, DNAH10, DNAH11, DNAH12, DNAH2, DNAH3, DNAH5, DNAH6, DNAH7, DRD5, DYNC2H1, E2F4, ECT2L, EPS15, EYS, FLNC, HTT, HYDIN, IFT172, LAMA5, MEGF8, MYO15A, NOTCH1, NPHP3, PCM1, PDE6B, PKD1, PKHD1, PKHD1L1, PMFBP1, PPEF2, PRKN, PTPDC1, SPTBN5, SYNE2, TTLL10, TTLL6, TUBB3, TUBGCP6, USH2A, WDR27
Column: 41467_2019_12582_MOESM4_ESM.xlsx-SuppData3_Multiple_probands-Supplementary_Data_3_Genes_with_damaging_recessive_variation_in_two_or_more_probands
Caption: Supplementary Dataset 3

Genes (11): ARID1B, CHD8, CREBBP, CTNNB1, DNAH5, KAT2A, KDM3B, KDM5B, KMT2D, KMT2E, PSME4
Column: 41467_2019_12582_MOESM7_ESM.xlsx-SuppData6_Sanger_confirmations-Unnamed_5
Caption: Supplementary Dataset 6

Paper: PMC6797711 (part 2 of 2)
